Paper: PMC12886967
Source: Rummagene, which extracts columns of genes from supplementary tables. Genes are given as human symbols even where the study used another organism, and not in the table's order.

Column: 41698_2025_1260_MOESM2_ESM.xlsx-Supplementary_Data_1-Unnamed_1
Genes (865): AAK1, ABCB1, ABCC6, ABI3, ABI3BP, ACER2, ACKR1, ACLY, ADCK5, AGO2, AGR2, AGT, AHR, AKAP4, AKR1B1, AKT1, AKT1S1, AKT3, AKTIP, ALDH2, ALDOA, ALKBH3, ALOX15B, ANAPC1, ANLN, ANXA5, APEX1, AR, ARF1, ARG2, ARID1A, ARID1B, ARID3A, ARID4B, ARPC1B, ARRB1, ASAH1, ASF1A, ASPH, ASXL2, ATF3, ATF6, ATF7IP, ATG10, ATG12, ATG16L1, ATG4D, ATG5, ATG7, ATM, ATP6V0A2, ATP6V0C, ATR, ATRAID, ATRX, ATXN10, AURKA, AURKB, AXL, BAG3, BAP1, BAZ1A, BCL11B, BCL2, BCL2L1, BCL2L2, BCL3, BCL6, BCLAF1, BECN1, BHLHE40, BIN1, BIRC5, BLK, BLVRA, BMI1, BMP4, BMPR2, BMS1, BNIP3L, BRAF, BRCA1, BRD4, BRD7, BRIP1, BTG1, BTG2, BTG3, BUB1, BUB1B, CALR, CAPNS1, CARF, CARM1, CASP2, CAV1, CAVIN1, CBS, CBX5, CBX7, CBX8, CCL2, CCN2, CCN6, CCNA2, CCNB1, CCND1, CCND3, CD28, CD34, CD40LG, CD82, CDC25A, CDC45, CDC6, CDC7, CDCA2, CDCA4, CDH1, CDK1, CDK18, CDK2, CDK2AP1, CDK4, CDK5, CDK5R1, CDK6, CDKN1A, CDKN1B, CDKN1C, CDKN2A, CDKN2AIP, CDKN2B, CEACAM1, CEBPB, CEBPG, CENPA, CHAF1B, CHD5, CHEK1, CHEK2, CHUK, CIP2A, CIT, CKAP2, CKB, CLCA2, CLPP, CLSPN, CLU, CNOT6, CNOT6L, COX5B, CPEB1, CPT1C, CREG1, CRISPLD2, CSNK1A1, CSNK2A1, CTH, CTNNAL1, CTNNB1, CTSB, CTSD, CUL4B, CUX1, CXCL1, CXCR2, CYB5R3, CYBB, CYP26A1, DAO, DDAH2, DDB1, DDB2, DDIT4, DEK, DEPTOR, DGCR8, DHCR24, DHRS2, DHX9, DICER1, DIDO1, DIRAS3, DKC1, DLC1, DMTF1, DNMT1, DNMT3A, DNMT3B, DOT1L, DPP4, DPY30, DTL, DUSP1, DUSP16, DUSP21, DUSP3, DUSP6, DYRK1A, E2F1, E2F3, E2F7, ECT2, EEF1E1, EGFR, EGLN1, EGR2, EHF, EHMT2, EID3, EIF2AK2, EIF2AK3, EIF4E, EIF4EBP1, EIF4G2, ELAVL1, ELOA, ENDOG, ENG, ENO1, ENTPD7, EP300, EPAS1, EPHA3, EPHA5, EPOR, ERBB2, ERCC1, ERRFI1, ERVW-1, ESPL1, ESR1, ESRRB, ETS1, ETS2, ETV6, EWSR1, EZH2, FANCD2, FASN, FASTK, FBXO22, FBXO31, FBXO4, FBXO5, FBXW11, FDPS, FERMT1, FERMT2, FGF21, FGFR1, FGFR2, FGFR3, FIS1, FLT1, FNTB, FOS, FOXA1, FOXD1, FOXM1, FOXO1, FOXO3, FOXO4, FOXP1, FOXP3, FOXQ1, FSCN1, FXN, FXR1, G6PD, GADD45G, GAPDH, GATA4, GDF15, GEMIN2, GGCT, GJA1, GKN1, GLI1, GMNN, GMPS, GNG11, GNMT, GPC3, GRIK2, GRK4, GRK6, GRN, GRPR, GRSF1, GSK3A, GSK3B, GTSE1, HAS1, HAUS4, HBP1, HDAC1, HDAC2, HDAC3, HDAC4, HDAC7, HELLS, HEPACAM, HIF1A, HIPK2, HIRA, HIVEP1, HJURP, HK3, HMGA1, HMGA2, HMGB1, HMGB2, HMGB3, HMGCR, HNRNPA1, HNRNPA3, HNRNPAB, HNRNPC, HNRNPD, HOPX, HOXA9, HRAS, HS2ST1, HSF1, HSP90AA1, HSP90AB1, HSPA1A, HSPA2, HSPA5, HSPA9, HSPB1, HTRA1, HYOU1, ID1, IFI16, IFNG, IGFBP1, IGFBP3, IGFBP5, IGFBP7, IKBKG, IL1A, IL1R1, IL1RN, IL24, IL6, ILF3, ILK, IMMT, INCENP, ING1, ING2, ING5, INPP4B, IRAK4, IRF1, IRF3, IRF5, IRF7, ITGB3, ITGB4, ITPK1, ITPKB, ITPR1, ITPR2, ITPR3, ITSN2, JAK2, JPT1, JUN, JUNB, KAT5, KCNA1, KCNJ12, KDM1A, KDM2B, KDM4A, KDM4C, KDM5B, KDM6B, KDR, KEAP1, KIF11, KIF20A, KIF2C, KIFC1, KL, KLF4, KNDC1, KRT19, KSR2, LAMP2, LATS1, LATS2, LAYN, LBR, LCN2, LEO1, LGALS3, LIMA1, LIMK1, LIN52, LIN54, LIN9, LMNA, LMNB1, LOX, LOXL2, LPAR1, LPAR3, LRRK2, LY6D, MAD1L1, MAD2L1, MAEL, MAF, MAGEA2, MAGOHB, MAP2K1, MAP2K2, MAP2K3, MAP2K6, MAP2K7, MAP3K14, MAP3K5, MAP3K6, MAP3K7, MAP4K1, MAPK1, MAPK12, MAPK14, MAPK9, MAPKAPK5, MARCHF5, MARCKS, MAST1, MATK, MAVS, MCAM, MCL1, MCM3AP, MCM7, MCRS1, MCU, MDC1, MDH1, MDK, MDM2, MDP1, ME1, ME2, MECP2, MED12, MEF2A, MEIS2, MEN1, MEOX1, MET, METTL14, MIF, MINK1, MITF, MKRN1, MME, MMP7, MMP9, MNX1, MOB3A, MORC3, MORF4L1, MOS, MRTFA, MRTFB, MSN, MST1, MT1G, MTDH, MTHFD2, MTOR, MUC4, MUS81, MVK, MVP, MXD4, MYBBP1A, MYBL2, MYC, MYCN, MYD88, MYLK, NACC1, NADK, NAMPT, NANOG, NBN, NBR1, NCAPG2, NCAPH2, NDRG1, NDST2, NEDD4, NEK1, NEK2, NEK4, NEK6, NEK9, NF1, NF2, NFE2L2, NFKB2, NFKBIA, NHEJ1, NINJ1, NIPA2, NLK, NLRX1, NOLC1, NOTCH1, NOTCH3, NOX1, NOX4, NPM1, NQO1, NR1H2, NR2E1, NRAS, NRF1, NRSN2, NSUN2, NTN4, NUAK1, NUAK2, NUDT5, NUTF2, OGG1, OGT, OPA1, ORAI1, ORC1, OTX2, OXTR, P2RY14, P3H1, PAK2, PAK4, PAPSS2, PARK7, PARP1, PATZ1, PAX8, PBRM1, PCGF2, PDCD10, PDCD11, PDCD4, PDGFB, PDIK1L, PDPK1, PDZD2, PEA15, PEBP1, PELP1, PES1, PEX19, PGR, PHB1, PHB2, PHGDH, PI4KB, PIK3C2A, PIK3CA, PIK3R5, PIM1, PIN1, PINK1, PINX1, PIR, PITX1, PLA2G2A, PLA2R1, PLD2, PLK1, PML, PMVK, PNPT1, PON1, POT1, POU3F1, POU5F1, PPARG, PPARGC1A, PPIB, PPM1B, PPM1D, PPP1R13B, PPP2R1A, PPP2R5A, PRKAA2, PRKCD, PRKCH, PRKD1, PRKD2, PRKDC, PRKN, PRMT1, PRMT6, PRODH, PROX1, PRPF19, PSMA2, PSMA5, PSMB1, PSMB5, PSMD14, PTEN, PTGS2, PTK2, PTPN1, PTPN6, PTTG1, PURB, PYGL, RACGAP1, RACK1, RAD21, RAD23B, RAD51C, RAF1, RAN, RANBP9, RAP1GAP, RAPGEF4, RARB, RASSF1, RASSF4, RASSF5, RB1, RBBP4, RBL1, RBL2, RBM38, RBM39, RBP1, RBP2, RBPJ, RBX1, RCC1, RECK, RECQL4, RELA, RELB, RHOA, RNASEH2A, RNASEH2B, RNASEL, ROMO1, RPL11, RPS14, RPS6KB1, RPS9, RPTOR, RRAD, RRAS2, RRM1, RRM2, RRM2B, RRP8, RTN4, RUNX1, RUVBL2, S100A6, SALL1, SAMHD1, SAT2, SDC1, SELENBP1, SELENOH, SENP1, SENP7, SERPINB2, SERPINE1, SETD1A, SFN, SFRP1, SGK1, SIAH1, SIK1, SIN3B, SIRT1, SIRT2, SIRT3, SIRT6, SIRT7, SIX1, SIX6, SKP2, SLC13A3, SLC16A7, SLC25A5, SLC31A2, SLC52A1, SLC5A2, SMAD1, SMAD2, SMAD3, SMAD5, SMAD6, SMARCA2, SMARCA4, SMARCB1, SMARCD1, SMC1A, SMC2, SMG1, SMURF2, SNAI1, SOCS1, SOD1, SOD2, SORBS2, SOX1, SOX2, SOX4, SOX5, SP1, SPAG9, SPARC, SPHK1, SPI1, SPIN1, SPOP, SRC, SREBF1, SRF, SRSF1, SRSF2, SRSF3, SSX2, STAG2, STAT1, STAT3, STAT5A, STAT5B, STAT6, STIM1, STK32C, STK4, STK40, STN1, STUB1, SUMO2, SUMO3, SUPT5H, SUV39H1, SUZ12, SYK, SYT1, SYT7, TACC3, TAGLN, TBK1, TBPL1, TBX2, TBX3, TEAD1, TEAD4, TERF2, TERT, TFDP1, TFG, TGFB1I1, TGFB2, TGFBI, TGFBR1, TGFBR2, THRB, TIGAR, TIMELESS, TLR10, TLR2, TLR3, TLR4, TLR8, TMEM9B, TNFSF13, TNFSF15, TOM1, TOP1, TOP3A, TOPBP1, TP53, TP53BP1, TP53BP2, TP53I3, TP53INP1, TP63, TPP1, TPR, TPX2, TRA2B, TRDMT1, TRIM28, TRPM7, TRPM8, TRRAP, TSC22D1, TTK, TWIST1, TWIST2, TXN, TXNIP, TYK2, TYMS, UBE2C, UBE2I, UBE2N, UBE2V1, UBE2V2, UBE3A, UBTD1, UHRF1, ULK3, USP1, USP28, UTP6, VCAN, VDR, VEGFA, VENTX, WEE1, WIF1, WIPI1, WNT16, WNT2, WNT5A, WNT7B, WRN, WSB1, WT1, WWP1, XAF1, XIAP, XPC, XPO1, YAP1, YBX1, YEATS4, YPEL3, YWHAB, YWHAZ, YY1, ZCCHC10, ZDHHC3, ZEB1, ZFP36, ZFX, ZMAT3, ZMPSTE24, ZMYND11, ZNF148, ZNF207, ZNF217

Column: 41698_2025_1260_MOESM4_ESM.xlsx-Supplementary_Data_3-Supplementary_Data_3_Log-rank_genes_LRG_list
Genes (679): ABCB1, ABCC6, ABI3, ABI3BP, ACER2, ACKR1, AGR2, AHR, AKR1B1, AKT1, AKT1S1, AKT3, AKTIP, ALDH2, ALDOA, ALKBH3, ALOX15B, ANAPC1, ANXA5, AR, ARF1, ARG2, ARID1B, ARID4B, ARPC1B, ARRB1, ASAH1, ASF1A, ASXL2, ATF3, ATF7IP, ATG10, ATG12, ATG16L1, ATG4D, ATG5, ATG7, ATM, ATP6V0A2, ATR, ATRAID, ATXN10, AURKA, AURKB, AXL, BAZ1A, BCL11B, BCL2, BCL2L1, BCL2L2, BCL3, BCLAF1, BHLHE40, BIN1, BIRC5, BLK, BLVRA, BMP4, BMPR2, BMS1, BNIP3L, BRAF, BRCA1, BRD4, BRD7, BRIP1, BTG1, BTG2, BTG3, BUB1, BUB1B, CALR, CAPNS1, CARF, CARM1, CASP2, CAV1, CAVIN1, CBS, CBX5, CBX7, CBX8, CCL2, CCN2, CCNA2, CCNB1, CD28, CD34, CD40LG, CD82, CDC25A, CDC45, CDC6, CDC7, CDCA2, CDCA4, CDK1, CDK2, CDK4, CDK5, CDK5R1, CDK6, CDKN1A, CDKN1B, CDKN2A, CDKN2B, CEACAM1, CEBPB, CEBPG, CENPA, CHAF1B, CHD5, CHEK1, CHEK2, CHUK, CIP2A, CIT, CKAP2, CKB, CLPP, CLSPN, CLU, CNOT6, CNOT6L, COX5B, CPEB1, CREG1, CRISPLD2, CSNK1A1, CTNNAL1, CTNNB1, CTSB, CTSD, CXCL1, CXCR2, CYBB, DAO, DDAH2, DDB1, DDB2, DDIT4, DEK, DEPTOR, DHRS2, DICER1, DIRAS3, DKC1, DLC1, DMTF1, DNMT1, DNMT3A, DNMT3B, DOT1L, DPP4, DPY30, DTL, DUSP1, DUSP3, DUSP6, DYRK1A, E2F1, E2F7, ECT2, EGFR, EGR2, EHMT2, EID3, EIF2AK3, EIF4E, EIF4EBP1, EIF4G2, ELAVL1, ELOA, ENG, ENO1, EP300, EPHA3, EPHA5, EPOR, ERBB2, ERCC1, ERRFI1, ERVW-1, ESPL1, ESR1, ESRRB, ETV6, EWSR1, EZH2, FANCD2, FASN, FASTK, FBXO22, FBXO31, FBXO4, FBXO5, FBXW11, FERMT1, FGF21, FGFR1, FGFR2, FIS1, FNTB, FOS, FOXD1, FOXM1, FOXO1, FOXO3, FOXO4, FOXP1, FOXP3, FSCN1, FXN, FXR1, G6PD, GADD45G, GAPDH, GATA4, GDF15, GEMIN2, GGCT, GJA1, GLI1, GMNN, GMPS, GNG11, GNMT, GPC3, GRIK2, GRK6, GRN, GRPR, GRSF1, GSK3A, GSK3B, GTSE1, HBP1, HDAC1, HDAC3, HDAC4, HDAC7, HELLS, HIPK2, HIRA, HIVEP1, HJURP, HK3, HMGA1, HMGA2, HMGB2, HMGB3, HMGCR, HNRNPA1, HNRNPAB, HNRNPC, HOPX, HOXA9, HRAS, HS2ST1, HSP90AB1, HSPA1A, HSPA5, HSPB1, HTRA1, HYOU1, ID1, IFI16, IFNG, IGFBP1, IGFBP3, IGFBP5, IGFBP7, IL1A, IL1R1, IL1RN, IL24, IL6, IMMT, ING2, ING5, INPP4B, IRAK4, IRF1, IRF3, IRF5, IRF7, ITGB3, ITGB4, ITPK1, ITPR1, ITPR2, ITPR3, JAK2, JUN, JUNB, KAT5, KCNA1, KCNJ12, KDM1A, KDM2B, KDM4A, KDM4C, KDM5B, KDM6B, KDR, KIF11, KIF20A, KIF2C, KIFC1, KNDC1, KSR2, LAMP2, LATS1, LATS2, LAYN, LBR, LCN2, LEO1, LGALS3, LIMK1, LIN9, LMNA, LMNB1, LOX, LOXL2, LPAR1, LPAR3, LRRK2, LY6D, MAD1L1, MAD2L1, MAEL, MAF, MAGOHB, MAP2K2, MAP2K3, MAP2K6, MAP3K14, MAP3K5, MAP3K6, MAP4K1, MAPK1, MAPK12, MAPK14, MAPK9, MAPKAPK5, MARCHF5, MARCKS, MAST1, MATK, MCAM, MCL1, MCM3AP, MCM7, MCRS1, MCU, MDH1, MDK, MDM2, ME2, MECP2, MED12, MEIS2, MEN1, MEOX1, MET, METTL14, MIF, MINK1, MITF, MME, MMP7, MMP9, MOB3A, MORC3, MORF4L1, MRTFB, MSN, MST1, MT1G, MTDH, MTHFD2, MUC4, MUS81, MVK, MVP, MXD4, MYBL2, MYC, MYCN, MYD88, MYLK, NADK, NAMPT, NANOG, NBN, NBR1, NCAPG2, NDRG1, NEDD4, NEK1, NEK2, NEK6, NF1, NF2, NFE2L2, NFKB2, NINJ1, NIPA2, NLRX1, NOLC1, NOTCH1, NOTCH3, NOX4, NPM1, NQO1, NR1H2, NR2E1, NRAS, NSUN2, NTN4, NUAK2, NUDT5, NUTF2, OGG1, OPA1, ORAI1, ORC1, OTX2, OXTR, P3H1, PAK4, PARK7, PATZ1, PAX8, PBRM1, PCGF2, PDCD10, PDCD11, PDCD4, PDGFB, PDIK1L, PDPK1, PDZD2, PEA15, PEBP1, PELP1, PES1, PEX19, PGR, PHB1, PHGDH, PIK3C2A, PIK3CA, PIK3R5, PIM1, PIN1, PINK1, PIR, PITX1, PLA2G2A, PLA2R1, PLK1, PML, PMVK, PNPT1, PON1, POT1, POU3F1, POU5F1, PPARG, PPIB, PPM1B, PPM1D, PPP1R13B, PPP2R5A, PRKAA2, PRKCD, PRKCH, PRKD2, PRKN, PRMT1, PRMT6, PRODH, PROX1, PRPF19, PSMA2, PSMA5, PSMB1, PSMD14, PTEN, PTGS2, PTK2, PTPN1, PTPN6, PTTG1, PYGL, RACGAP1, RAD21, RAD23B, RAD51C, RAN, RANBP9, RAP1GAP, RAPGEF4, RARB, RASSF1, RASSF4, RASSF5, RB1, RBBP4, RBL1, RBL2, RBM38, RBP1, RBP2, RBPJ, RBX1, RCC1, RECK, RECQL4, RELA, RELB, RHOA, RNASEH2A, RNASEL, ROMO1, RPS14, RRAD, RRM1, RRM2, RRM2B, RRP8, RTN4, RUNX1, RUVBL2, S100A6, SALL1, SAMHD1, SDC1, SELENBP1, SELENOH, SENP1, SENP7, SERPINB2, SERPINE1, SETD1A, SFN, SFRP1, SIAH1, SIK1, SIRT1, SIRT2, SIRT3, SIRT7, SIX6, SKP2, SLC13A3, SLC16A7, SLC25A5, SLC31A2, SLC52A1, SLC5A2, SMAD3, SMARCA2, SMARCB1, SMC2, SMG1, SMURF2, SNAI1, SOCS1, SOD2, SOX1, SOX2, SOX4, SPAG9, SPHK1, SPI1, SPIN1, SRC, SREBF1, SRF, SRSF1, SRSF2, SRSF3, STAG2, STAT1, STAT3, STAT5A, STAT5B, STAT6, STK32C, STK40, SUMO2, SUMO3, SUV39H1, SUZ12, SYK, SYT1, TACC3, TAGLN, TBK1, TBPL1, TBX2, TEAD1, TEAD4, TERF2, TERT, TFG, TGFB1I1, TGFB2, TGFBI, TGFBR1, TGFBR2, THRB, TIGAR, TIMELESS, TLR10, TLR2, TLR3, TLR8, TNFSF13, TNFSF15, TOM1, TOP1, TOP3A, TP53, TP53BP1, TP53BP2, TP53I3, TP53INP1, TP63, TPP1, TPR, TPX2, TRA2B, TRIM28, TRPM7, TRPM8, TSC22D1, TTK, TWIST1, TWIST2, TXN, TYK2, TYMS, UBE2C, UBE2I, UBE2N, UHRF1, USP1, USP28, UTP6, VCAN, VDR, VEGFA, VENTX, WEE1, WIPI1, WNT16, WNT5A, WNT7B, WT1, XAF1, XIAP, XPC, YAP1, YBX1, YEATS4, YPEL3, YWHAZ, YY1, ZCCHC10, ZEB1, ZFP36, ZMPSTE24, ZMYND11, ZNF207, ZNF217

Column: 41698_2025_1260_MOESM5_ESM.xlsx-Supplementary_Data_4-Supplementary_Data_4_WGCNA_gene_list
Genes (337): ABI3BP, AHR, AKR1B1, AKT1S1, ALDH2, ALDOA, ALKBH3, ANXA5, ARF1, ARG2, ARPC1B, ATF3, ATG10, ATG4D, ATRAID, AURKA, AURKB, BCL3, BHLHE40, BIN1, BIRC5, BLVRA, BRCA1, BRIP1, BTG1, BTG3, BUB1, BUB1B, CALR, CAPNS1, CARM1, CASP2, CAV1, CAVIN1, CBX7, CCL2, CCN2, CCNA2, CCNB1, CD28, CD34, CD40LG, CDC25A, CDC45, CDC6, CDC7, CDCA2, CDCA4, CDK1, CDK2, CDK4, CDK5, CDK6, CDKN1A, CEACAM1, CEBPB, CEBPG, CENPA, CHAF1B, CHEK1, CHEK2, CIP2A, CKAP2, CLPP, CLSPN, CPEB1, CTNNAL1, CTSB, CTSD, CXCL1, DAO, DDB2, DEPTOR, DIRAS3, DLC1, DNMT3B, DPP4, DPY30, DTL, DUSP1, DUSP6, E2F1, E2F7, ECT2, EGFR, EGR2, EID3, EIF4E, EIF4EBP1, ENDOG, ENG, ENO1, EPHA3, ERBB2, ERCC1, ERRFI1, ESPL1, ETV6, EZH2, FANCD2, FASTK, FBXO22, FBXO4, FBXO5, FERMT1, FGFR1, FIS1, FNTB, FOS, FOXD1, FOXM1, FOXO4, FSCN1, G6PD, GADD45G, GAPDH, GATA4, GDF15, GEMIN2, GGCT, GLI1, GMNN, GNG11, GPC3, GRIK2, GRK6, GRN, GSK3A, GTSE1, HDAC1, HDAC2, HDAC3, HDAC4, HDAC7, HELLS, HJURP, HK3, HMGA1, HMGA2, HMGB1, HMGB2, HMGB3, HNRNPAB, HOPX, HOXA9, HS2ST1, HSPA5, HSPB1, IGFBP3, IGFBP5, IGFBP7, IL1R1, IL1RN, IL6, IMMT, ING2, IRAK4, IRF1, IRF3, IRF7, ITGB3, ITPK1, JPT1, JUN, JUNB, KDM1A, KIF11, KIF20A, KIF2C, KIFC1, LATS2, LAYN, LGALS3, LIMK1, LIN9, LMNA, LMNB1, LOX, LOXL2, MAD1L1, MAD2L1, MAEL, MAGOHB, MAP2K2, MAP2K3, MAP3K14, MAP3K5, MAP3K6, MAST1, MCAM, MCM7, MCRS1, MDK, MDM2, MET, MMP7, MMP9, MNX1, MOB3A, MORF4L1, MSN, MVP, MYBL2, MYD88, NADK, NAMPT, NCAPG2, NEK2, NEK6, NFKB2, NOTCH3, NOX4, NPM1, NQO1, NR2E1, NRAS, NTN4, NUAK2, NUTF2, ORAI1, ORC1, OXTR, P3H1, PAK4, PARK7, PEA15, PEBP1, PGR, PHB1, PHB2, PHGDH, PIM1, PIN1, PITX1, PLA2G2A, PLA2R1, PLK1, PML, PON1, POU5F1, PPIB, PPM1B, PPP2R1A, PPP2R5A, PRKD2, PRMT1, PRMT6, PSMA5, PSMB1, PSMD14, PTGS2, PTTG1, PYGL, RACGAP1, RACK1, RAD51C, RAN, RASSF1, RASSF4, RBL1, RBM38, RBP1, RBX1, RCC1, RECQL4, RELB, RHOA, RNASEH2A, RNASEH2B, ROMO1, RRAD, RRM1, RRM2, RRP8, RUNX1, RUVBL2, S100A6, SDC1, SELENOH, SERPINE1, SFN, SIX6, SKP2, SLC25A5, SLC52A1, SNAI1, SOCS1, SOD2, SOX1, SPHK1, SREBF1, SRSF2, SRSF3, STAT1, STK40, SUMO2, SUMO3, SUV39H1, TACC3, TAGLN, TBX2, TEAD4, TERT, TGFB1I1, TGFB2, TGFBI, TIGAR, TIMELESS, TNFSF15, TP53, TP53I3, TPX2, TRIM28, TRPM8, TSC22D1, TTK, TWIST1, TWIST2, TXN, TYMS, UBE2C, UBE2I, UBE2N, UTP6, VDR, VEGFA, WEE1, WIPI1, WNT16, WNT7B, XAF1, YBX1, YEATS4, YPEL3, ZFP36, ZMYND11, ZNF217

Column: 41698_2025_1260_MOESM6_ESM.xlsx-Supplementary_Data_5-Unnamed_1
Genes (220): ABI3BP, AKR1B1, ALDH2, ALDOA, ALKBH3, ARF1, ARPC1B, ATF3, AURKA, AURKB, BHLHE40, BIN1, BIRC5, BLVRA, BRCA1, BRIP1, BTG1, BTG3, BUB1B, CALR, CAPNS1, CAV1, CBX7, CCNA2, CD28, CD34, CD40LG, CDC7, CDCA2, CDCA4, CDK4, CDK5, CDK6, CDKN1A, CEACAM1, CEBPB, CEBPG, CENPA, CHAF1B, CHEK2, CLPP, CLSPN, CPEB1, CTSB, CTSD, DDB2, DIRAS3, DNMT3B, DPY30, DTL, DUSP1, DUSP6, E2F1, E2F7, ECT2, EGFR, EID3, EIF4E, EIF4EBP1, ENG, ENO1, ERBB2, ERCC1, ERRFI1, ESPL1, FANCD2, FASTK, FBXO22, FBXO4, FBXO5, FERMT1, FGFR1, FIS1, FNTB, FOS, FOXD1, FOXM1, FOXO4, FSCN1, G6PD, GADD45G, GAPDH, GATA4, GDF15, GLI1, GNG11, GPC3, GRIK2, GRK6, GRN, GSK3A, GTSE1, HDAC1, HDAC3, HDAC7, HELLS, HJURP, HK3, HMGA2, HMGB2, HMGB3, HOPX, IGFBP5, IL1RN, IL6, IRAK4, IRF3, IRF7, ITPK1, JUNB, KIF20A, KIF2C, KIFC1, LGALS3, LIMK1, LIN9, LMNA, MAD1L1, MAEL, MAGOHB, MAP2K2, MAP2K3, MAP3K5, MAP3K6, MAST1, MCAM, MDK, MDM2, MMP7, MMP9, MORF4L1, MSN, MVP, MYBL2, MYD88, NADK, NAMPT, NEK2, NEK6, NFKB2, NOX4, NPM1, NQO1, NR2E1, NRAS, NTN4, ORAI1, PAK4, PARK7, PEBP1, PGR, PHGDH, PIM1, PLA2G2A, PLA2R1, PLK1, PML, PON1, PPIB, PPM1B, PRKD2, PRMT1, PRMT6, PSMA5, PSMB1, PSMD14, PTGS2, PYGL, RAD51C, RAN, RASSF1, RASSF4, RBM38, RBP1, RBX1, RELB, RHOA, RNASEH2A, ROMO1, RRAD, RRM1, RRM2, RUVBL2, SERPINE1, SKP2, SLC25A5, SOCS1, SOD2, SOX1, SPHK1, SREBF1, STK40, SUMO3, SUV39H1, TAGLN, TBX2, TEAD4, TERT, TGFB1I1, TGFB2, TGFBI, TIMELESS, TP53, TP53I3, TPX2, TRIM28, TRPM8, TSC22D1, TWIST1, TXN, UBE2C, UBE2I, VDR, VEGFA, WEE1, WNT16, WNT7B, YBX1, YPEL3, ZFP36
